Paper: PMC8107429
Source: Rummagene, which extracts columns of genes from supplementary tables. Genes are given as human symbols even where the study used another organism, and not in the table's order.

Column: fcell-09-671780.nxml--SG_component
Caption: different mechanisms (Figure 1). The effects of PAR on SG components are summarized in **Table 1**  Effects of poly(ADP-ribose) (PAR) on stress granules (SG) componentshnRNP A1TDP-43G3BPPARP12FUSTIA-1Ago2
Genes (5): TIA1, G3BP1, FUS, TARDBP, PARP12
